Gene lists read by software from the paper's tables and supplementary files (Rummagene). Names were converted to human gene symbols, whatever the organism studied; row order is not kept.

Genes (5): GAPDH SLC40A1 FTH1 NOX4 ATF3
Column: NRR-20-2038.nxml-Additional_Table_2-Gene

Paper: PMC11691449
